Paper: PMC13695923
Source: Rummagene, which extracts columns of genes from supplementary tables. Genes are given as human symbols even where the study used another organism, and not in the table's order.

Column: v1.xml-Table_5-Target_Enzyme
Genes (5): CYP1A2 CYP2B6 CYP2C9 CYP2D6 CYP3A4
